Paper: PMC12998448
Source: Rummagene, which extracts columns of genes from supplementary tables. Genes are given as human symbols even where the study used another organism, and not in the table's order.

Column: v1.xml-Table_2-Unnamed_0
Genes (8): CRP, DST, ICAM1, MMP1, MMP2, MMP9, SFXN1, TCOF1
